Paper: PMC12721125 (part 100 of 164)
Source: Rummagene, which extracts columns of genes from supplementary tables. Genes are given as human symbols even where the study used another organism, and not in the table's order.

Column: peerj-13-20467-s006.xlsx-c5_go_v2023_2_Hs_symbols-Unnamed_353
Genes (506): CSNK2A1, DDX3X, SDCBP, NRIP3, SLC6A2, ITPR3, GNB1, DDX6, MERTK, GTF2H2C, SEMA3C, VCL, PNPLA3, DAAM2, SCN1A, SRXN1, PPID, SNRNP27, SGMS2, ZDHHC7, DFFA, NAB2, CRTAC1, PARK7, ETFB, SLC25A5, MPHOSPH9, MSH4, TASL, IL2RB, SVIP, HLA-C, KIFC1, NDUFS7, IFNG, ZFPM2, MRPL16, KIF2C, OXSM, LRGUK, SYNJ1, EFEMP1, DDX25, RASIP1, NR4A3, MCFD2, ZP4, IGF1R, GARIN1B, ITGB3, TIMP3, FSTL4, HGS, RHOBTB2, HLA-DRB1, CYP11B2, PLOD3, FRMD8, MCAT, DNM3, VAV2, SEPTIN2, YTHDF1, FKBP8, ELOVL7, CTR9, SCN5A, MYCBP2, DUOXA1, TXNIP, GABRP, NHERF4, TP53, GIGYF2, KLHL25, NDUFAB1, FDX1, RNH1, SLC26A11, SP1, GDNF, FOSB, VPS28, CHAF1A, PET117, KRT31, KLHL31, IGFBP7, PPM1F, PTPN11, HSD17B1, ELOVL5, FOXM1, HFE, GP2, TM7SF3, PRICKLE1, PSRC1, HRAS, TRPM2, LYN, PITPNM1, KDM5B, PPARD, SRSF4, SMURF1, NUDT7, LYRM4, ETS1, OXTR, IL1RN, ELAPOR1, IL34, PCID2, INIP, DUSP22, NFIB, HTR2A, CTNNA3, KCNQ4, EZH2, TMIGD3, JMY, MAP3K9, THBS1, YWHAE, ZDHHC12, SCTR, MYC, TNIK, PARD6G, NR1H3, IFNAR1, NFKBIZ, DCLRE1B, PLK4, COL1A1, TNFSF4, PCIF1, MAPK8IP2, ZFYVE27, RAB7B, TLX2, VAPA, SPATA32, CYP27B1, TBC1D10B, RAD51B, MKKS, CMPK1, H1-6, KLHL22, IL20RB, HES1, CYTH4, SIX4, CPE, IL4R, MAPK4, H3-3A, RGPD2, STAT1, LRRC52, PIAS3, NF2, TIE1, MOSPD2, OBSCN, MDFI, TLR4, SH3BP5, PALM, HSF5, NDUFA13, POLQ, GHSR, DPF3, GZMK, KRT36, RBL1, OAS1, SOCS2, CTNNA1, GGA3, PRKDC, FOXO1, RPS24, NEIL1, PER2, CYP7B1, LTA, FOXO4, FOXA1, DLL3, IL36R, CLDN1, RBBP7, HECTD3, RETREG1, RAET1E, SH3BP1, LARP7, TPM1, CTDNEP1, SELE, LTB4R2, RAB25, SLC24A4, KAT8, CTH, PELI2, GMEB2, WDR45, STAC2, TNF, PRRT2, POU4F1, CNNM2, TNIP3, FOXB1, OR5AS1, SHISA9, LDHB, VEZT, GJA5, TMEM79, IL21, LIMK1, TERB1, NUP62, THG1L, NUDT8, TMPRSS15, OR5A1, FGFR3, CYC1, SUN1, FKBP1C, RPH3A, KANK1, MT-ATP6, LRCH4, H2AC11, DCP1B, RAB17, SKIC8, NR3C1, HMGCR, CSTB, KCNE3, PITX1, RYR1, TGM5, CREBBP, SEMA3A, WASHC2C, RIMS1, SMARCA4, N4BP1, TRIM2, IL6R, SLC12A8, IRF4, TGFB2, STAM, SRP19, LAMP1, GPR137, SLIT2, DDOST, SEMA4G, PRKAB2, ZNF830, S100A13, PRR16, SERPINB13, RNF34, RAP1A, PPFIBP2, DNAJC19, CST3, GIT1, NEUROD1, CGAS, ERAL1, MRTFA, GSN, PSMG2, TFAP4, OR10J5, SPN, PLP1, STX16, PATZ1, TFR2, GNB5, ERBB2, GNAI2, SLC2A4, TP53BP1, LZTS1, LFNG, VAMP2, MATN1, HIF1AN, SOHLH1, RANGAP1, GLG1, MEGF10, EGF, FGFRL1, FZD6, DENR, FOXD4L6, SIX3, DNM1L, SDR16C5, LIPA, CORO1B, NECTIN2, PCSK1, CSNK1G3, VPS11, HACL2, HAUS7, SLC39A14, FBXW11, SLC41A1, CLCNKB, GATA4, INSIG2, HAS2, NCF1, CACNA1H, RXRA, WDPCP, SIK2, PTGES2, STX5, SNCA, GUCA1C, STAU1, IFNL1, LUC7L2, MLC1, COX7C, SIRT2, EXD2, DRD5, CLN8, NGLY1, DGKZ, YTHDF3, PTPN2, IRF3, CYBA, ULK1, NR2E3, NME2, SOCS1, PLK1, KIF2A, IFNE, HOXB3, STK11, MED11, HMGB1, NKTR, CYFIP1, PGM5, SHTN1, GJA10, EPHA3, LILRA2, SULT1A1, PLD2, SMAD2, SLC25A16, KRT84, LEPROT, JAK2, EGLN2, SBSPON, TP53INP1, OR6B2, OR5K2, PTK2B, NR5A1, KCND1, CLDN12, RPUSD3, FOXC1, KDM7A, INS, OPRM1, DUSP16, SRD5A3, SLITRK3, DRD1, RYR3, ECD, HRH1, MALT1, UBE2K, RNF4, HRG, LYNX1, MOAP1, FBXO2, DLGAP2, MOGAT1, SLC4A11, COLEC10, EPHA4, GPER1, MGAT5B, DOCK2, TTBK2, RPS5, HEMK2, STK39, TLR6, ESR1, OR10K2, FAP, CPLANE2, MCU, PRKAR1A, SPAG16, MAP6, GPR141, GBX2, PSMD9, PTPN6, TMSB4Y, HBP1, NEDD4L, PBK, SERPINA4, RMND5A, PLCG2, FGF23, THUMPD1, OR4M2, HMSD, ERLIN2, DVL1, SH3YL1, ZBTB7A, FPR2, PRDM7, PAK2, NR4A1, GABRA3, SERPINE2, ZFP57, NAP1L2, KLF11, VTI1B, TLR9, EFNA1, PRKN, PDHB, TM9SF2, PLCD1, GPC5, HDAC2, UMOD, GAP43, HBZ, IREB2, OAZ2, GAL, SPIC, HMMR, RAP1GAP2, WNT5A, GCH1, EPHB1, RDX, DERL2, SMC3, NUMA1, IP6K2, MAGEA2B, KITLG, MT4, GABRD, MRNIP, GH1, RBPJL, EPHA5, SBF2, GALP, GP1BA, METTL21A, GCSAML, IL4, EVPL, PANK2, POP1, LGMN, RPS29, IMPACT, DDX54, MYLK3

Column: peerj-13-20467-s006.xlsx-c5_go_v2023_2_Hs_symbols-Unnamed_354
Genes (497): HSF1, ETV2, NSMAF, PITX2, LRP4, P2RY4, MT-ATP8, HSFX1, PLXNA3, EXOG, HES2, DET1, ZMYND10, PLCE1, DCP2, EGLN3, KLHL9, PCID2, PLK3, PAX6, INCA1, PITPNM3, DEFB1, STX17, PAK3, IL1RN, HDAC5, FOSL1, CPQ, SLC2A8, NUP62, VDR, NUDT16, PROCA1, CTH, NUDT8, ENPP4, STRAP, SERPINF2, METTL22, KIFC2, FOXD1, MRPL17, NRL, MLF1, PAQR7, VGF, WDR6, ZDHHC8, PDCD6, ELOVL6, NBN, CNNM3, MON1A, SERPINA5, RERG, PRDM9, SLC29A3, FURIN, TIMP4, ECE1, FBXW5, FOXB1, CSNK2A1, PNPT1, OGDH, KANK2, JAK2, WHAMM, SREBF1, SNRNP35, KIF2B, IPO5, HLA-DRB3, SUN2, UBQLN1, RPSA, IFNAR2, PSRC1, PLXNA1, LIMK2, TRAF6, TERB2, OAZ3, MSH2, STX6, EPHB2, IFT54, ZNF609, PARK7, LILRA5, SNX9, IL22, KRAS, MSGN1, HMGB2, KCNQ5, FECH, SNAP25, SLC25A27, DOCK4, KRT85, SH3RF1, TTLL1, FOXN3, TMPRSS2, HDAC1, POP4, EGFR, VPS54, PRKAG1, RB1CC1, PNP, FLNA, GPLD1, MED1, NUDT9, IFRD1, FBXO27, VPS35, RPUSD4, OBSL1, DAAM1, PTK2B, PTGES3, HTR2B, ITGB8, CLPTM1L, LITAF, RETREG2, TLR9, GPAT2, KBTBD6, STAT5A, CYP8B1, CLDN16, TMEM87A, MDH1, VPS18, OAS1, NEIL1, NEUROG1, MYO18B, RAP1B, LMAN2, ETFBKMT, VAV3, VAMP7, TMC1, CTNNAL1, TMED10, STOM, YTHDF2, DVL1, GPR142, TSC1, HPX, PARP11, MASP1, CHAF1B, CACNB4, NHEJ1, IL23A, IHH, SMURF2, SPARC, RPS3, CHD1, ERBB4, ITGB3BP, DAB2, SEPTIN3, DERL3, RYR2, TGFBR1, DCLRE1C, KRT32, GNL3L, DNM2, PCNA, ERN1, FOXO3, SIRT2, NAIF1, NEDD4, MOGAT2, ITGA2, XBP1, MSTN, TRAF2, PRNP, SEMA3D, KNDC1, GCM1, MAP7, RABGEF1, INHBA, CTSB, PPP1R10, DOCK8, FASLG, TRPM4, GABRQ, LZTS3, FOXC2, NFKBIZ, ERMARD, PDGFB, LCOR, SLC12A9, RAD51D, GJA1, FGF3, COLEC11, RMND5B, PHB1, H3-3B, HNF1A, FSHB, TMBIM6, CSF1R, DPRX, MAP4K1, HIF1A, SULT1A1, KRT13, JUP, NR1H4, SPEF1, MAP3K8, TMEM98, ZFX, TLR6, IGFBP7, OR5K3, PTPN2, NCAPD2, TBC1D10C, CYFIP2, GJA8, GABRE, LIMS1, DHPS, STAT1, GPR137B, RPS25, MFSD2A, ZDHHC17, SLC39A4, KBTBD13, EDF1, LTB, INSR, LRRC55, IL4R, SMARCB1, GABRA4, TRIM21, FOXE1, SYK, SDC2, LTF, SWAP70, IL2RA, N4BP2, NHLRC1, PML, INO80, CORO1C, SERTAD2, IL33, H1-7, KIF14, GIGYF2, FRK, PTPRC, FLCN, TNFSF8, SIK3, OR5AU1, LYPD6, CLDN10, OR51E2, SH3BP5L, DDX4, GP1BA, RBL2, GUCY2D, SLIT3, PEX5, DDX3X, SULT1A2, OR6B3, METTL3, PTPN11, EFNA5, SMAD3, ZDHHC7, CYBB, GAPT, SELENOS, HNRNPK, HLA-DPA1, UCP2, RER1, PDIA5, CTNNA1, TFRC, PAFAH1B2, PARL, KRT37, STAC3, DENND5A, SLC4A4, HBB, GTSE1, DUSP19, TFDP3, PPARG, RIMS2, MSH5, SCN7A, DNAJC2, SCN1B, LEPROTL1, SCX, MTLN, SRSF5, PRKCA, MKS1, SOCS3, SIRT6, OR10P1, RAB26, MCTP1, SHISA6, HSP90AA1, EXOC1, OR5A2, SLC16A7, SPON2, NFASC, MAPT, DAD1, GAS2, MED12, ZW10, HAVCR2, SCN10A, DSCC1, GNB2, H2AC12, RCOR1, SEC61A1, TPCN1, GATAD2A, CTNNB1, SIX4, PRMT2, EPHB1, NSUN3, DLGAP3, GTF2H2C_2, HOXB4, GPBP1, KCNE4, ROCK1, PLEC, EYA1, RPH3AL, ZAR1, MACROD1, PARP16, KIF3A, INS, CRH, EPHA4, DDX21, GPC6, MAGEC2, NDUFS8, TMEM106A, MAGEA11, PFKFB2, EFEMP2, GJA3, SOCS5, HERC2, THUMPD2, TBK1, SPAG17, NLRC4, COL26A1, PTPN22, TIA1, IL4, CYP17A1, ENPP2, HEATR4, ULK2, IL6ST, DHCR24, LRRC8A, OR4M2B, MEIS1, RAB29, RAET1G, IGF1R, PRSS12, FZD7, MPP3, TM4SF1, CPLX1, SYNJ2, WWC1, IFNG, F2, CYP7B1, CLDN19, SIK1, RAP1A, HSPA2, OXSR1, SRP54, LIME1, MATN2, COX8A, ROR2, PPM1A, GFI1, SHH, HHEX, PTEN, FGG, NHERF1, GIT1, TNXB, GNAI3, SAPCD2, NDUFB1, NR5A2, WDR44, SEMA5A, PRKACA, TNS2, SMARCA2, SOHLH2, TRIM27, POLR2I, TMSB4X, NACC2, ERICH3, SEMA3B, SCARB1, STAM2, IRF5, RGPD3, IKBKB, HAUS8, GH1, GH2, NEIL2, HSD17B12, PIBF1, KLF12, SLC6A3, SMC6, SLC11A2, NCK1, POU4F2, SLC41A3, KCND2, SLC25A25, DLL4, FSD1, IL5, GPC1, MYH6, SFRP1, LUC7L3, PJVK, IFNK, RHOD, INTS13, GPATCH3, CST4, KDR, HIF3A, LBP, DRD2, SKI, PTPRJ, NINJ1, PLEKHA1, CMPK2, FHL2, KARS1

Column: peerj-13-20467-s006.xlsx-c5_go_v2023_2_Hs_symbols-Unnamed_355
Genes (487): DYNC1H1, OFD1, RCC2, MSN, DAB2, FUZ, NEIL3, INTU, ZC3H12A, STAMBP, PLPP4, FHOD3, IGF1, UROS, DGKG, PSEN1, HMGCS2, MAPK8IP1, LDLR, DHRS2, CTNNB1, MTOR, DOCK5, SLC1A5, FLOT1, PAQR8, OAS3, TMIGD2, PPIF, PKD2L1, EYA2, PDE12, SMAD3, LY6E, SIX1, ROCK2, PAK1, SDC3, SLC39A5, CYP19A1, SPIRE1, TOM1L1, NHERF1, DCPS, RHOU, SLC39A1, SDR16C5, H1-8, FOXC1, GPBAR1, GDF3, P2RY6, NKX2-5, TGFB1, SOS1, SLC2A6, EGF, RBM15, FOSL2, ZWILCH, SIRT1, DESI1, WAC, SCG5, NEDD4L, MFNG, UFD1, DHX33, OR10Q1, GAA, HCK, MCTP2, PLCG1, HCRT, GPATCH3, ERMP1, CYLD, HIF1A, RIMS3, HLA-DRB1, FABP3, WDR24, PRIM2, MYMK, SLC4A5, EIF2AK4, MLPH, GPAA1, MBD2, MED17, JPH3, WASHC4, IL23R, SLC30A10, LIMS1, EFNA1, PPP1R35, CLDN18, CLDN3, MCL1, PTGS2, TNFSF9, PHB2, MEOX2, DAD1, IL2, KBTBD2, SRP68, GABRR1, TAF11, KRT33A, ZFYVE27, PTEN, VEGFA, NSUN4, DCTPP1, CLU, FRMPD3, TP53, OGDHL, LDB1, TAL1, PAFAH1B3, NANP, EVI5, HAS2, MAP9, TMEM165, NDUFV1, GIT2, KIF2C, WIPI1, DR1, PLXNB2, ENTHD1, TMEM132E, GLI2, SAR1A, PTGER3, NKD2, ELOVL7, COL28A1, NKAP, SLC27A2, POLR3A, CYFIP1, HOOK2, INSIG1, EXOSC4, TSC2, HDAC4, IFNK, PRKCD, RAP1GAP, KMT2E, PPM1F, PDX1, NRP1, CTNNA2, SHOX2, CRHBP, NUP98, SULT1A2, PTPN22, CHD1L, DLGAP4, LRRK2, SNAI2, DEUP1, SCN8A, FLVCR1, NLRP6, TMPRSS3, PRKACB, MSH6, HEPH, FBXO44, POT1, STX18, SYNE2, TBC1D13, SERPINA6, PSME1, NCAPD3, NHERF2, SLC26A11, MTA3, TRPV1, DUSP22, SMARCA4, DPP10, PDGFD, SRF, RETREG3, SOD1, LRRC4, OPTN, MALT1, DAB2IP, STX7, DDX3Y, CNNM4, GNB3, POMC, PKD1, YTHDF3, SEPTIN4, SNRNP40, RB1, HLA-E, HSP90AB1, TOGARAM1, KIZ, OARD1, ULK3, RYR3, TRIM13, FOXD1, EGR1, IL13, SLC1A2, NDUFB10, JMJD4, PRRT1, DRD4, SORL1, RFX6, COLEC12, POP5, GATA1, CNBD2, MYOCD, SLC8A1, MED12, PTPRO, NLRP3, SCN2A, FOXO3B, NFKB1, FAF1, GJB2, SH3GL2, PTGIS, SMAD4, FOXE3, PTPN6, PATZ1, MACF1, CORO2B, KCNS1, CTNS, SEMA3E, TMBIM6, CPTP, GPER1, IFNB1, KRT17, LGMN, SCN11A, IQSEC1, TRAF3IP2, NCF1, SULT1A3, LLGL1, TRIB1, DDX3X, SEMA5B, THUMPD3, KCNJ8, MAP4K2, RAD54L, GDF9, POU4F3, RCOR2, PBK, ORAI1, SMARCC1, OR5K4, LILRB1, MATN3, ZMIZ1, CTSG, SEC61A2, RPSA2, HSD17B4, HERC3, PRKAG2, NUMBL, SH3YL1, ECHS1, LPAR1, DAW1, TMED2, SERPING1, DAPK1, DNAJC24, GTF2H3, RASGRP1, EDN1, LYN, GDA, TREM2, GAS6, ENPP6, CSMD3, MMP14, NUDT9, GIPC1, INS, NALCN, JAG1, IL1A, DVL2, CTR9, CPLX3, IPPK, IWS1, IL5, NEIL2, LYAR, MRPL18, NME3, H2AC13, HRAS, MYC, GHR, PJVK, PSAP, OR10K1, CLDN19, TAB1, FGF4, PIK3R1, MAGEA2, EPS8, KSR1, IL6, PDCD2, CTRB1, RGMA, HAP1, GP1BB, NRIP1, RAB27A, SLC6A4, FER, HSH2D, KRAS, STAT6, SOCS4, NANOS3, GABRG1, YJEFN3, INHBB, STUB1, KIDINS220, SPAG6, METTL23, TRIOBP, SNAP91, CST5, STC1, GATAD2B, ETV4, KIF3B, RRP1B, TMBIM1, KANK1, MOGAT3, ERN2, RAC1, WDR47, INHA, OR5B12, ERFE, GJA4, PLEKHG5, NANOS1, VAV1, FAT3, NTRK1, SNCG, GAS7, KANK3, EPHB2, OR4N2, TTLL11, LMBR1L, ZMYND8, ZNF689, CHAMP1, NCK2, RP1, OR6C1, HIPK1, KRT86, IKBKG, GABRA5, HTR2C, GPIHBP1, KIF26A, TGFBR2, GPR143, MON1B, PDGFRB, TIGIT, LZTS1, TRIM22, GPR158, IL4, HLA-DRB4, IFNL1, PARP6, RPS3A, PLN, PALLD, KRT38, RPS27, FOXO1, MDH2, SCARB2, KLF13, SKIL, SEMA3C, PVR, EPO, PBRM1, INPP5D, DSTYK, HNF1B, NKG7, IL10, PFKL, FOXG1, PLXNB1, SEMA7A, HDAC6, SRSF6, MACROD2, HBB, GUCY2F, CTIF, NUP88, HSPA8, NHLRC3, SLK, STAT1, ZEB1, SYK, MPP7, KBTBD7, KCND3, TNF, RNF10, HES5, COX8C, DPEP1, SETD3, SLC61A1, DEFB103A, SPINK1, WNT1, VIP, SFRP2, CAD, IRF8, XK, SHISA7, PATJ, PGAM5, FZD3, RETREG1, CSNK2A2, ZGLP1, SLC44A1, GJA9, ETFDH, GPR137C, RGPD4, DLX1, HOXB7, DGAT1, PPP1R16B, KCNE5, SLC13A1, HSFX2, LMTK2

Column: peerj-13-20467-s006.xlsx-c5_go_v2023_2_Hs_symbols-Unnamed_356
Genes (495): SCN1A, GPR27, MACROH2A1, SPDYA, DNAJC7, NT5M, DAB2IP, CYP1A1, DTX3L, RIMOC1, PPP3CA, RSRC1, FZR1, GJB1, NLRP7, TRIM21, PRKCQ, FAM20A, SNX3, WASHC5, SZT2, RGS2, GP5, MFSD8, SIK1, MAPK8, HSPA1A, THAP5, OR5L1, LZTFL1, CRISP3, IL4R, NUP98, OR5AC2, DMD, SEMA3D, FUBP1, TMPRSS4, SMAD4, STAT3, TRIB2, ZAR1, CST7, PSME2, KANK4, PARD3, STX19, DCSTAMP, NLRC3, PARP8, GJB3, HDAC6, DPP4, SLCO1A2, LMTK3, HSP90AB1, NEFH, GPR174, DACT1, PAFAH2, SLC7A5, NTF4, PLCG2, LYZL4, OR10K2, SLC9A1, SRP72, KLF14, EVI5L, SOX30, SLC2A8, SLC26A2, SOS1, TTLL12, HPCA, PCDH1, TNFAIP3, NBN, MOXD1, METTL3, SMARCA5, CTRB2, ETV5, WSB1, DCTPP1, GPR146, IGF2, MSX1, SEMA3F, LIN7B, HIPK2, TERF1, EHD4, DHX9, DEFB103B, LY6G6D, HIPK1, HES1, PPP4C, EFNA3, FKBP10, IL1A, WDR91, VIP, POLR3B, RGPD5, PTK2B, PKNOX2, WNK1, NMNAT1, ULK4, IL12A, PPFIA1, FOXO3, DIS3L2, PTPN6, HES6, TMEM132A, TARBP2, TRPM2, NKD2, PKN1, NALF1, RAP1GAP2, NAPEPLD, SRSF6, SULT1A4, GPR155, POP7, ELP1, TICAM1, IL6ST, LHCGR, PARK7, RHOG, COL3A1, ZEB2, SNRNP48, MAPK14, KCNF1, PSEN1, JPH4, TBCD, KNL1, SCN9A, NTSR1, KIF16B, HLA-DRB5, KRT33B, IL6, HERC4, TNFRSF1B, DBH, NDUFV2, PSEN2, HAUS4, CNGA2, IFNE, RNF103, MRPL19, EPHB3, SLC4A7, SERPINE1, ERN1, RIMS4, TDP1, CPNE3, DVL3, KRT39, PDX1, NLGN1, PRKAG3, FOSL2, CSNK1D, DCUN1D5, OR4N4, RAB13, SLC19A1, SULT1A3, PRKCA, HLA-F, MAP4K3, OR10R2, OR5B17, SLC25A38, NCBP1, GATA1, SH3RF2, MBD5, NFE2L2, TMBIM6, KIF27, CTSD, GABRA6, IRX3, SHISA6, MMD2, TRIM23, MAP2K1, INVS, IL6R, UNC93B1, FSTL4, SCN10A, EPO, INHBA, MYMX, NKG7, M1AP, HNF4A, ZMYND15, MARCHF7, LZTS3, SETD1A, TRIB1, NFKBIA, GNB5, HAVCR1, GATA6, TMEM258, PTTG1, GABRR2, SNCAIP, IL10, GLI3, GAMT, ZWINT, TOX, DYNC1I1, IL26, OR6C2, PBLD, PTPRD, STEAP2, PTCH1, TMEM100, PADI2, RPS27L, PFKM, VCAM1, FGF5, OAS2, SLC1A6, PTPRC, NME4, RCOR3, CLDN3, HEPHL1, CYP19A1, RUFY3, TNK2, OPTN, RHOV, SEMA6A, KIF3A, MTCH1, SERPINA7, SPIRE2, MATN4, MAGEA2B, FLT1, PIK3CG, GGN, FXN, GPS2, HRG, PRKDC, GABRG2, MED21, STXBP5, ETF1, KBTBD6, TNF, IQSEC1, GDF5, DRP2, HSFX3, RAP1GAP, FOXC2, SHISA8, SOCS5, DARS1, SLC44A2, EDRF1, GPER1, RETREG2, SEMA3B, CSNK2B, RAD54L2, CTNNB1, MRPL17, SEPTIN5, COA8, CHD3, HMGCR, RBM14, ERRFI1, IL4I1, IFNL4, DEF6, CPT1A, PRRT2, WAS, MED18, TBC1D14, CORO6, LMBRD1, EXOSC5, ZNF804A, XRCC1, KCNH1, PRKCD, RBM15B, TOE1, SLC39A6, EIF4E, ZNF366, DLX2, FOXO6, LPAR2, MEGF6, CTSL, SCIN, CUL1, FOXO4, VIL1, HSPD1, MMP15, NAGLU, ILDR1, KIF5B, SLC39A3, GCFC2, PBX2, PLK3, SAR1B, ERC2, GLI2, DIABLO, GPR108, TGIF2, TRAF6, DHX29, PLXND1, DUSP3, MEF2D, DDX4, INSR, INSC, DRGX, HOXB8, GRAMD2A, LEP, TRAPPC4, ENTPD7, COMMD1, DHX36, OMA1, NEDD9, RDX, CNR1, RPL11, HTR4, CLDN4, OAS1, GIPR, SCN2B, HNRNPA0, SLC34A1, EPPK1, PHB1, MTERF1, CTSB, SETD4, NCAPG, GJA5, GPC4, LDB2, LANCL1, KCNN4, PDXP, INSIG2, FOXF1, MTSS1, INPP5E, DOCK7, SMG1, SUB1, SNCA, STC2, LAMTOR1, SMARCC2, NSD1, DPP6, JADE1, MAG, IL20RB, FES, TLR4, TMEM79, WNT4, EGFR, TGFBR3, PTPN23, NCOA7, POU4F2, PKDCC, PAX5, FA2H, SMARCB1, PGBD5, REG3A, RAB27B, PER2, TNFRSF14, STAT2, OSBP, FBN2, LACRT, FOXE1, TRPV6, DGUOK, PLSCR1, MESP1, GTF2H4, RPS4X, KANK2, SPAST, ZC3H12D, ZC3H12A, TPM1, KRT9, RAMP2, RRP7A, RP1L1, NDUFB11, NIBAN2, FBXO6, OGT, FLT3LG, HDAC5, PTGS2, TRARG1, GPNMB, SLA2, GHRH, GIT1, HEBP2, H2AC15, KARS1, SLC13A2, RAB27A, MTBP, KNSTRN, CARD11, FAM156A, CRACR2A, LILRB2, PPP3CB, SPAG5, STAU1, GLI1, USP50, IRGM, ENPP7, KBTBD8, IFNL1, SCRIB, NKX2-5, SIX4, OASL, SRSF7, OGDH, MECR, JAK1, PDCD5, KCNS2, LMAN1, TACR1, SVBP, EYA3, HAVCR2, SIRT7, PLG, PAK2, ECPAS, FOXB1, INS, CHD2, PTGR1, ORMDL3, NFX1, NOS1, VPS54, IL1B

Column: peerj-13-20467-s006.xlsx-c5_go_v2023_2_Hs_symbols-Unnamed_357
Genes (486): DRAM2, NCK1, DNAJA1, DACT3, MNS1, ELP2, S100A10, MAPK8IP2, EGR1, EPO, DMTN, HLA-F, PTPRJ, TTLL13, TMEM167A, TP53, PPP4R2, OR5B2, RAP1A, RGMA, TICAM2, SIRT1, SRC, FXR1, EXOC5, ESRP1, THBD, DSCC1, GLO1, EFCAB7, TNFRSF11A, M1AP, PLEKHH2, MAP4K4, PPARA, SYNJ2BP, DHX58, SLCO1B1, CLEC7A, VILL, PTPN6, PLK2, HSPA1B, DNM1L, LLGL1, NKX3-1, CTSK, MDK, GNG10, RILP, MSX2, MAD2L1, NFXL1, TRIM41, IL4R, SETD3, GHRHR, CARMIL1, MYOD1, PPP3CB, MOB2, WASL, GPR17, SETD5, PRKCB, IFNW1, DYNC1I2, DDN, GTF2H5, MRPL2, SLC30A3, SDCBP, MAGOH, TMC8, FEZ1, SNRNP70, RAB29, SPHK2, GAS1, GLMN, SEMA7A, PCDH12, GPR148, CTPS1, FRMD7, PHB2, PSENEN, TRIB3, NINJ1, SMAD1, MAEL, OR10S1, GJB2, TNR, PFKFB1, OLA1, OR10P1, NOG, GPAM, OR5L2, PSME3, ZNF304, ERN2, DAG1, EIF4EBP1, OSBPL7, KRT34, GPNMB, CSPG4, LEF1, FOXF1, DUSP6, OTUB1, SEMA3G, PLSCR2, JAM3, ERCC1, SPTA1, CORO7, FOXA1, MYBL2, LAT, PTTG2, OGG1, STAU2, KANK3, RPS5, HDAC6, MAPK8IP1, CNTF, SMARCAD1, NEK10, TDP2, GABRR3, MUC1, KIFAP3, INSR, MED21, FAAH, RAB44, PTGES, ENTREP1, LANCL2, DEAF1, KLF15, EVI2B, GLI2, PCSK4, SLC13A3, GPR107, NCOR1, ZNF830, ZNF423, KCNG1, THOC1, LRCH1, ST8SIA1, OR4N5, FKBP1A, DLG1, TMEM59, METTL21C, GABRB1, TBC1D15, KBTBD8, HSCB, STEAP4, LAMTOR2, TPX2, HERC5, KBTBD7, SERPINA9, TMPRSS5, SPACA1, EIF2AK3, HRH2, DUSP12, PRDM8, KRTAP6-1, IL27, GABRG3, RETREG3, XRCC3, HRAS, RNF41, SMARCD1, PTPRS, IPO11, PROP1, PLEKHA1, ERAP1, GPR68, IMPA1, SLC39A8, NCAPG2, FOXO1, HEXA, VPS54, TRAPPC6A, LPAR1, KIF3B, DLG2, TERF2, RPGRIP1L, PRKD1, SHISA7, TARDBP, HLA-G, SCT, PTEN, DHFR, SOCS6, NDUFB2, INPP5F, HDAC2, PDCD4, VKORC1, COPA, TMPRSS11F, MTCH2, TMEM231, TRDMT1, CUL3, PCGF1, H2AC16, SLC22A4, PLA2G2A, SPEF1, RBM47, HNF4A, NOP53, IL10RA, SMAD7, LYZL6, HAUS6, FBXW7, MMP16, MEGF8, SLC1A1, FOXF2, SOS2, NUPR1, TAFA4, VRK1, EYA4, GCG, LONP1, SLC25A40, ZC3H14, SLC44A4, TREM2, RPS28, PML, LETMD1, FOXD1, SRP9, MAD2L2, KCNJ2, EFNA5, TSHB, DHX30, ITGA2, NTN1, CYP1A2, FGF6, SEMA6B, FUBP3, NLRC4, PARD6B, STAT5B, HSP90B1, CLDN5, IL7, TCL1A, DIPK2A, SPAG8, PIF1, PPP2CA, POLR3C, NALF2, ZC3H12A, NNAT, TACC1, OAS2, SETD4, DBT, DYNC2H1, HID1, SOST, GATA2, CRIPT, PTK2B, TRAF6, MC1R, HFE, HSP90AA1, SKI, OR6C3, CPOX, TLR6, RAP1GDS1, SCN3A, PLXDC1, FOXO6, F12, MRPS31, STIM1, WFS1, PEF1, RAP1GAP2, VSNL1, SLC26A3, CTNND1, RFPL1, SHISA9, SURF4, H2AC25, MIP, DOCK8, KIRREL3, DENND10, RBMX2, KPNB1, SCN1B, LIME1, PAGR1, IL21, HES7, KAT2A, PCGF3, MFF, ZNF536, PRKCG, DRD1, HSFX4, PRAP1, PAK3, TRIM22, MGLL, PTPRC, SIRPA, GDF7, RGS4, NCOA4, PDCD6, KRT4, LMAN1L, NOS1AP, RSRP1, KCTD10, SMARCC1, CNGA4, EPOR, SEPTIN6, SIX2, SULT1B1, INSM1, RNF122, CSTA, CRK, USP15, SUDS3, FAM20C, CREB3, SLC39A14, IL6R, CTSS, CHEK1, PCNA, PLCH1, GRIA2, INHBB, HK2, GREM1, DDAH1, NMNAT1, FLT3, KNSTRN, GJA8, RAC1, NDUFV3, PRKCZ, IAPP, SRSF8, OSM, SH2B3, ECRG4, MAGEE1, HIPK2, HNRNPD, HGD, SEC61A1, NUCKS1, ZBTB7A, GLP1R, GPSM2, NUBPL, DAW1, NCOA6, GPM6A, MAP1A, OTUD4, ISG20, IFNG, FAM156B, RPL23, LY6H, SULT1A4, KHDRBS1, EXOG, TRIM24, NFKBIB, FTH1, SLC9B2, ISG15, SCN11A, SNRK, RGPD6, DCXR, CTSG, HEYL, PTGR2, CTRC, FCSK, STX1A, SNTA1, PARP1, PPM1E, GJB5, MTSS2, NCEH1, KL, KASH5, TH, USP8, NME5, SEMA3E, IL6ST, DSCAM, PICK1, WWP1, FFAR2, NDRG3, INSRR, POU2F1, GEMIN2, XCL1, FOXP1, RHOU, ILDR2, CHD3, OMA1, SLC4A8, STING1, GATA3, DEFB104A, NUSAP1, COMMD1, OR5AK2, TNFRSF1B, MIER1, NLGN2, IGFBP5, RECQL, RNF121, PSEN1, TRIB1, COL4A3, NKX2-3, ZYX, GP9, CYP1B1, TNFRSF13C, MAP2K2, KCNS3, RELA, HTR5A, PIK3R5, JADE2, LRGUK, IL12B, FOLH1, NEFL, TRPM4, IL6, SLC30A2

Column: peerj-13-20467-s006.xlsx-c5_go_v2023_2_Hs_symbols-Unnamed_358
Genes (486): CTBP1, EXOSC1, GHRL, DRD1, HLA-G, ECSCR, KCNG2, ERBIN, CYBA, MEF2A, SPEF2, PPARG, NPEPPS, PRAM1, IL7R, SMARCD2, CLIC1, SCN2B, NEO1, PRDM7, CNTFR, SPTAN1, KCNJ4, RFWD3, IL6ST, JAK2, OOEP, CYP27B1, PIK3R6, CSPG5, NOS2, DDOST, MRPL20, SIRT1, LRP1, EHD4, LAMTOR3, RGPD8, MMGT1, TSPO, GCGR, SLIT2, NCK2, TREM2, MAP1B, IL10RB, CYP1B1, MRTFA, GGNBP2, TLR8, MAPK8IP3, EZH2, FUNDC1, TASOR, CARNMT1, SLC44A5, ZNF451, NOS3, SF1, OASL, ERCC4, PCOLCE, NTRK2, TIGAR, PLA2G2D, LANCL3, PLSCR3, S1PR1, FOXF2, INPP5J, MAEL, RPS3A, SLC30A3, OAS3, KHDRBS1, HHLA2, SPACA3, CTRL, NEMP1, NCS1, GNA12, LEFTY1, EPS8, DKK1, SV2A, RECQL4, GMIP, PLXND1, SCN3B, PID1, FOXP1, PPP4R3B, DENND11, DCAF12, TP53, POU5F1, PRKCQ, SLC8A1, OTOF, IL23A, PRKD2, SHH, RPL23, KIFC3, KRT35, STAT6, COL4A6, NOL3, HK2, RELB, POLR3D, PRKAA1, GPR135, HESX1, SLC3A1, FLT4, KLB, FAM162A, ONECUT1, SMARCB1, INPP5K, SLITRK6, SRCIN1, GEMIN4, DUSP19, HSPG2, RNF207, ZC3H12A, OTULIN, KLF16, H2AX, NDFIP1, CHEK2, PTPN11, PLCH2, LRBA, HSF1, PCGF5, STOML2, RAP1B, KNTC1, FFAR3, RAP2A, SNRPA, DRD2, IL5, DLGAP5, CNGB1, CLDN7, HAUS7, THRB, H2AC17, CPS1, CRP, PYCARD, HLA-DRB1, SETD6, SEPTIN7, SULT1B1, TBC1D16, MEF2C, VHL, KIF3C, DSN1, ISG20L2, GDNF, RAC2, DYNC1LI1, GSR, GPM6B, LYNX1, TRIM27, KRT40, ZBED6, HMGB1, SLC27A1, RABGEF1, COTL1, SLC26A4, STX1B, NEK3, GJA9, NPLOC4, MAFB, YIPF4, VRK2, SDCBP2, RUSC1, GABRB2, TRIB2, HTRA2, SLC13A4, OTUB2, TMEM14A, WAS, CHD4, MED27, OR5B21, SULT1C4, GATA3, GPR18, RAB2B, PFKFB2, DAG1, EGF, PSEN1, NISCH, RETSAT, CUBN, MOV10, NF1, RICTOR, MUS81, SERPINB1, RABL3, PAK1, PXN, TMPRSS6, FAS, NDRG4, PTGR3, IGF1, PTPRC, FOLR1, CUL4A, MEOX1, PCDH9, TSC1, WNT5A, SCN1A, VPS33B, MPDU1, CTPS2, ZC3H18, HSFY1, OR10Q1, XRN1, SLC4A8, CLIC2, PHF10, PAG1, FUS, SLCO1B3, PPM1F, DDAH1, TP53RK, PUM1, HSPA8, RFPL1, TNFRSF14, SIRT6, MAP4K5, SKI, NLRC3, PRKCG, SEMA3F, EPGN, FZD7, ITGA3, RIC3, HFE, PTK2B, PPP3CC, KCTD13, PCGF2, GJB3, SHISA8, F2, TREX1, NOCT, SPAST, SULF1, NLGN1, TRIM23, SLC4A9, IMPA2, ETS1, DMXL2, LGALS1, TERF2IP, DBF4, MFSD1, FAAH2, TRAPPC6B, STAT1, GAL, TMTC1, MTHFD1, MTCL1, NMT1, FGF1, MEGF9, MYLK, RRS1, LIMK2, DHX9, CTSL, MIER2, FKBPL, GBX1, FRY, PLS1, THBS1, RIPK1, HNRNPU, RAPGEF1, ZNRF4, OR10T2, MAGOH, STC2, MOB4, FGF2, CORO1A, CRY2, MYC, PTEN, PLS3, INHA, IL27RA, ICA1, REG3G, RPL5, PDCL3, SEMA4A, SORCS2, SERPINA1, DAND5, NDST1, NDUFB3, FOXE1, THOC5, KBTBD8, MGST2, EXOSC3, LRRC26, SOX12, STIM2, PCYT1B, SOCS7, RHBDF2, NLRC5, DPEP1, SLC9A1, PIM3, KCMF1, KCNT1, NDUFA13, PLPP3, HERC6, TRIB3, PDCD6, FOXP2, GLI3, EIF4G1, OR6C4, HRH3, ZBTB1, WNT10B, USP17L2, IHH, KATNA1, SMAD4, LMAN2, FTL, ZP3, PRKG1, MAML1, NUDT1, MMP2, MC3R, TTLL2, TACR1, GNG11, TIFA, SLC25A5, KRTAP6-2, ERO1A, RPS7, HERC2, SCRIB, GPS2, DNMT3L, DHFR, HDGF, DSCAML1, WWP2, GK2, TENM1, TRIM5, EZR, NCAPH, FOXG1, GPR174, PTGS2, COPB1, HTR6, PSMG2, SELENOK, KANK4, GLRA1, EIF2AK4, IL15RA, IL7, LPIN1, SMO, IPO13, HCFC1, DDB1, GBF1, OPA1, DHX33, TBX21, KIR2DL4, MAGI2, IFNGR1, HHIP, SLC1A3, GSK3B, ELP3, OLFM1, IMMT, SKAP1, INTS13, EPHX1, CREB3L3, OR5M1, SEMA6C, TRIM25, SRPRA, MELK, SRSF9, PARP6, FOXA2, LATS1, FGF10, GABRP, MAP2K3, PUM2, DEFB104B, NME6, SELENOM, SMARCA2, NFKBIL1, HPCA, HLCS, CSTB, TNF, DZANK1, GPR149, SOSTDC1, FGF7, CTSH, HSPA1A, DEDD, STX12, HIBADH, PAK4, PENK, TRIT1, MYOZ1, DNAJB9, EFNB2, RNF122, IPO7, STMN1, DUSP7, PCK1, PIWIL1, MAD2L2, TNFRSF4, PODXL, HEXB, PRICKLE1, TACC2, LRRK1, GRHL1, IRS1, GPATCH3, KLHL1, DMAP1, P2RX7, ZKSCAN3, SAFB, GPD1L, JCAD, OR4P4

Column: peerj-13-20467-s006.xlsx-c5_go_v2023_2_Hs_symbols-Unnamed_359
Genes (487): EPHX2, CYP8B1, ITGB4, PADI2, RPS6KA1, RAC3, COA8, INHBA, HERPUD1, L3MBTL1, LLGL1, SHARPIN, TERT, RPS4X, PPP1CA, FOLR2, PRKD2, SMARCC1, HOXA10, PAK1, SLC1A2, SCN4A, MRPL21, SLC6A17, KCNT2, INPP1, CLIC4, CRYZL2P-SEC16B, NLRP1, IGF2, REST, DDB2, DBF4B, IL1A, PLXNB1, MED30, COL5A1, SEC14L2, SRPRB, IL33, ZMPSTE24, RFPL2, SNAI2, PUM2, YAP1, IPO4, TIMM50, KRTAP6-3, RELA, MERTK, SOX13, MAP1A, FIGNL1, FMR1, DRD3, GPER1, TBC1D20, G6PD, DVL2, NCOA3, TSPAN32, GLIS2, MAPK1, TERF1, DHX36, DAGLA, OR10R2, KHSRP, TRIM32, F2RL1, ERO1B, HAUS8, PTGS2, KLF4, TNFRSF4, ID3, ZP3, DPP4, NLGN2, NHERF1, KIR2DS2, HSPA1B, GJB1, LARP1, PTPRD, TMEM161A, TNFSF13, MAGOHB, PPP1R35, MGAT2, SFMBT1, NDUFS3, MIS18A, MAML2, CTDSP1, RIN3, EZR, ITGA5, TSC2, TTN, IREB2, SLC20A2, IL6, NPM1, CTNNB1, PAK5, MYC, DDAH2, NDUFB4, MUC17, LYPD1, PLSCR4, HCRT, RECQL5, WNK1, LRP4, DMC1, MAGEA3, TAB1, DKKL1, EFNB3, CTHRC1, MRS2, CYBB, GGT1, CWH43, EIF4G2, NDST1, TPRKB, XIAP, PPAN, TRIM6, HTR1B, PMM1, TRAF6, HIF1AN, LEP, WNT5A, SOX10, NLGN1, SLC4A1, HCK, OTUD1, NBN, RNF126, STIMATE, PRDM9, SV2B, PDILT, NFKBIZ, COX15, WASHC2C, LRRC38, HTD2, VPS35, HGF, RIMS1, PPP5C, PXK, GPR15, GRHL2, TRIM26, DMTN, RPS8, GRB7, SLITRK5, PAX2, EXOSC10, HPS4, HDX, JARID2, OR5B3, OPA1, TREM2, ZPBP, RAB31, RGPD1, TRIM27, OR5M10, TRIM41, SLC26A6, ING5, PCK2, NOTCH2, HMGB2, KCTD10, DOCK1, RAP2A, SELENON, CX3CL1, NPPA, CYP21A2, KASH5, IL23R, PTPRJ, TTC8, LAPTM5, YIPF5, SMARCD3, CHD5, KCNMA1, STK24, NLRP3, STK11, CLIC2, GNG3, TBX19, MGST3, SLCO2B1, KNDC1, EPHA4, IL13, HPS1, GHSR, RRP7A, NDST2, PRKCB, HSPA1A, FAM149B1, H2AC18, HLA-A, LCP2, CNNM2, LRRK2, PRKD1, MTHFD1L, EDEM1, NEO1, ITGA1, GBA1, TACC3, GLI1, MEF2C, IGF1R, SAMD14, EXOSC6, FRYL, DENND1A, PTK7, ETV2, PTEN, INPP5K, DEFB1, CPT1A, MEOX2, KCNG3, PAQR7, STX2, SMAD2, FGF10, NMUR2, JCHAIN, HLX, KRT5, PTGS1, MTERF4, LPIN2, CLEC14A, SUCLA2, TRMO, DEFB106A, PIF1, SERPINB10, RTTN, EIF2B5, SEMA6D, HIF1A, HSFY2, FYN, GPR65, IRS2, CYP46A1, GPR183, SMARCA4, TACSTD2, NR1D1, CHFR, GPR18, JMJD6, TNFSF11, PPP3R1, SHISA9, GPI, OC90, PHIP, SLC13A5, LGALS2, OR10V1, PLA2G2E, FGF8, CTSA, SLC40A1, SPEM1, FOXP2, SPACA5, SPTB, IL7R, THY1, POLR3F, PCDHGA12, MZT1, FAXDC2, RAPGEF2, SCN3B, HTR1A, TMPRSS7, PCLAF, TICRR, PAXX, SCN1B, CREB3L4, PLXND1, HNRNPU, MEX3B, SORCS3, KCTD17, NDUFA13, SEMA4B, SLC30A4, PFKL, TMSB4X, KLF17, GATA4, HYAL1, EPS8L1, TTLL4, SLC3A2, PLN, OR4Q2, DHX9, RGS1, STAT3, RAP2B, PABIR1, FXR1, NUDT13, OTOG, GREM1, ERCC1, MYO10, SDAD1, MAGEF1, FOXH1, MC4R, IL12B, GEMIN5, CTSK, RIPOR1, MMP8, SULT1C4, GABRB3, PLA2G3, NEMP2, SPATA17, FAM169A, SERPINA3, PDHX, PJA2, SNRPA1, RAB11A, GJB4, MAPT, TRIB3, PLS3, DAXX, GNA12, INTS3, DLG1, PYCARD, PIWIL2, KIF4A, KIZ, FOXA3, SEMA3G, LRP10, OMA1, FOXP3, ELP4, SRY, DVL1, LMAN2L, SLC5A1, GPC1, CPLANE2, PCOLCE2, FUCA1, PRKDC, MAIP1, ZC3H12D, SIK1, DTL, DCAF13, GNAI3, NME7, NFE2L2, EREG, KATNAL1, SLC27A5, SPEG, MAJIN, HEXIM1, PABPC1, PPP1R9B, PRNP, MEPE, USP27X, RMC1, GCK, GBX2, FLNA, DYNC1LI2, H2AX, IFNGR2, PDE10A, ZNF703, SLITRK1, ECE1, TBC1D17, TNFRSF19, MAP1S, DST, PRKCQ, GEM, ILK, ZACN, OR5AL1, DRD2, EHMT1, SIRT2, DDRGK1, SLC45A1, PTPN11, INPPL1, TANK, TP73, OASL, SLC11A1, RAG1, FOXE3, RAC2, FGF13, STX6, GALR2, RTL10, TGFB2, PERP, COPB2, CARNS1, CRTAM, HLA-G, FABP1, SLC9A1, MOBP, IRX3, PSKH1, EGFR, SEPTIN8, KRT36, OXSM, RGCC, CTSS, SELENOT, SAFB2, SPHK2, MAP2K5, PRKACA, ZC3H4, FGF21, SAA1, TIRAP, NOS3, DNAJA3, SULT1E1, PGAM2, OXTR, HTR7, KCNB1, TRPM4, OR6C6, GABRQ, GGNBP2, MPHOSPH9, HERC4, TMTC2, NOMO1, VTN, TRAPPC9

Column: peerj-13-20467-s006.xlsx-c5_go_v2023_2_Hs_symbols-Unnamed_360
Genes (490): RPS5, FIS1, MVB12A, EHMT2, SMO, MID1IP1, ITGA10, RGS10, NPPB, GLUD1, RAP2C, ERCC4, FSCN2, RACGAP1, TRIM34, ELP5, RFTN1, KLHDC10, SCIN, MCHR1, HYAL2, FOLR3, PPP3CA, RYR2, SHPK, TSG101, GRIN1, WNK2, MSMO1, TXNIP, SPTLC1, RPS9, CARS1, CUL3, TIMELESS, GDF7, PTPRU, DRD5, FOXK1, FIGN, CPT1B, PPP3R2, RNF139, METTL3, FOXJ1, GPR161, GPR31, PPARA, SPACA5B, IL1B, CTDSP2, SULT2A1, GCLC, TUBA1A, RAG2, MAP1B, DVL3, SMARCE1, IVD, MAST1, PDCD5, PAK2, PLSCR5, POF1B, SPTBN1, FOXI1, PHEX, HFE, OLFM3, RHNO1, COPE, CYP24A1, MYO1A, PPP3R1, KCTD11, LARP1B, GPM6A, NDC80, RALA, IL9, NLRP10, CTNNA1, SCN4B, RAG1, RSPH6A, CSE1L, IL13, TFAP4, DAAM2, MTHFR, CSF1, HEG1, GOLGA2, LTF, SIRT7, SEPTIN5, MTX1, FN1, PRKAR1A, SEMA7A, NME9, KATNAL2, NDUFS3, TMTC3, FADD, POLR3G, RIOK3, NQO2, MGAT4A, HSPA5, DCN, HTR2B, RPS6KA3, MOGAT2, KLF18, NAA10, NRDE2, COASY, TARBP2, TYK2, SMARCB1, CYRIB, EXOSC2, TRIM28, TRAK1, SLC26A7, TBXA2R, FZD3, KCNG4, TBX20, NES, IL2RA, GABRD, NDUFV2, ZNF658, SMARCC2, LRRC52, F2RL1, OR6C65, MAML3, SLC5A10, MAPK10, SLC14A1, FABP2, HSPA8, PRKCE, HPS4, INPP4A, MFAP1, PRKDC, NKX3-1, RAPGEF1, SQSTM1, ZC3HAV1, TKFC, HRAS, LPIN3, HTT, TRIM27, GATA5, DICER1, MGP, SPEM3, PTPRN, TP63, TRIM72, SOCS2, HMGCS2, DEGS1, EDEM2, SMAD3, PREX1, HDAC10, GSK3A, TBC1D19, DOCK2, PCNA, GJB2, TLR4, FBH1, CLN3, JMJD8, SLC1A3, FAM209A, MORC1, SRC, GADD45A, SEMG1, NEU4, PMM2, IPO5, TFIP11, DENND1B, YIPF7, HSPA1B, SHTN1, EZH2, ITGA6, SERPINB11, FOXP4, SLC4A2, COX17, SLITRK1, HGSNAT, KRAS, GPR183, LCMT1, EGLN1, SAP18, HPS1, P2RX7, TRH, PRKG1, DNAJB1, DLG5, H2AC19, DEFB106B, PPARGC1B, XPO1, PAX6, FGF23, HOATZ, SERPINA5, ERP44, USO1, LIN37, PAICS, TSPO, PAQR8, KLHL6, MED31, GPLD1, FOXP3, KRT6A, GEN1, SLC45A2, PLA2G1B, SUCLG1, NOTCH4, SCN2A, STK39, SLC12A2, VWF, KIF4B, CREG2, SARM1, MT-ATP6, GAS6, NOD2, PTCH1, LGALS9, STX7, OR10S1, COL5A3, IL36A, NLGN3, PIM2, PTPN2, TEX14, DDHD2, KCNJ8, CYFIP1, EGFR, STK25, IFNK, TRMT1, PTPN6, SLC30A5, PTPN13, LMTK3, NFRKB, FXR2, RNF31, KCNC4, GINS1, PHF20L1, MAJIN, SLITRK5, PRKX, NDUFB5, SSR3, ISG15, INCENP, GPRASP3, PML, GNA13, PDE12, HELT, PACS2, HTR1B, RIMS2, SEPTIN9, OSM, HMGA2, TMEM132E, CYC1, LAX1, METTL21C, IGF2R, NOX1, HOXA11, OR10W1, JDP2, ZC3H14, FUCA2, FAM161A, SDC1, NOL3, GRHL3, NLGN2, PTAFR, SLC46A1, PRL, PLA2G2F, MAP2K7, ZPBP2, DVL2, IRS2, HMGCR, SULT1E1, SLC43A1, RAET1E, IGF2, ZNF207, SFMBT2, PIWIL3, SEPTIN12, TRDMT1, PABPC4, TNS1, DAPK3, RGPD2, LYPD6, WASHC5, OR4Q3, PVR, VTI1A, DEFB118, LRRC14, GIGYF1, TNF, HMGB3, RFPL3, SLC31A2, CTSD, HTR2A, SAC3D1, SMAD7, EIF3C, KBTBD13, TWF1, SMAD1, HERPUD2, IL17D, FOXF1, EPHA8, MSTN, DTNA, MRPL22, RAB11FIP1, RAB33B, CLIC3, INHBB, MAK16, HOMER1, TNFSF18, STK17A, USP29, DRD4, RNASEK, FGF16, LTBP1, PTGS2, SNX5, ZBED1, PAK6, TTLL5, TRIM54, SEMA4C, HAP1, IKZF1, PRDM9, GBF1, PDZRN3, PDCD6IP, INHA, DLC1, SCN4A, NLRC5, AFG2A, HCLS1, SEMA4A, DUXA, IQGAP1, PRKCD, KCTD2, RFC1, OTUD3, GMCL1, KCNU1, OR5C1, PDE11A, SOX13, HLA-DMA, OR5M11, COL2A1, GJB5, DDIAS, SNRPB, EME1, MAL, ESAM, LRP12, GHSR, RAB11A, GRIN2A, TAL2, MAK, DNAJC13, LAMA1, NSFL1C, TWSG1, PHOX2B, ILDR1, LLGL2, STX3, CUL2, PLA2G6, ETV4, NEDD4L, SOX4, DYNC2H1, IL11, SV2C, CTSB, KRT37, LEP, KLHL12, RAPGEF3, ITPR1, STAT5A, DPYSL3, CPNE6, EPS8L2, FLRT2, DIAPH1, ERFE, PAGR1, GPR150, SIN3A, GNG5, RAB3GAP1, ECT2, KMT2A, IL6R, MMP9, PFKM, MYO16, NCAPG2, HEXIM2, NDST3, DBT, CHD6, DRAXIN, OTOGL, KCNN2, NOMO2, STOX1, CLEC7A, DMRT1, NUDT2, CX3CR1, DCDC1, GABRR1, CHMP1A, INS, P2RX1, PFN4, PABPC1, PTK2B, THBS1, MESP1, SLC24A3, FGF9, TMPRSS9, OR5AN1, PCLAF, TNFSF11, RFX3, MAP2
